Gene lists read by software from the paper's tables and supplementary files (Rummagene). Names were converted to human gene symbols, whatever the organism studied; row order is not kept.

Genes (185): ADD1 AMDHD2 AMT ANKRD44 ANXA7 AOC1 AP1M1 APEH ASB6 ASXL1 ASXL3 ATP6V0C ATP8A2 AUH AUTS2 BCKDK BCL2L13 BCL7C BICD1 BID BOLL BSN BTBD2 C15orf62 C3orf62 C9orf50 CA10 CACUL1 CAMKV CCDC32 CCNF CCR6 CDH7 CDKN2AIP CEBPE CEMP1 CFAP70 CFTR CIB3 COG6 COQ10B CRCP CRK CSNK1G2 CTF1 CTTNBP2 DAG1 DDX10 DNAJC17 DTNA ECD EYS FAM13B FAM149B1 FAM32A FBXL19 FER FGD4 GABRB2 GCC2 GCHFR GNAT1 GPR31 GRIK3 GRM7 GUSB HAPSTR1 HNRNPA0 HSD3B7 HSH2D HSPD1 HSPE1 IHO1 ING2 INKA1 IQSEC3 KAT8 KCNH2 KCNT2 KCTD7 KIAA1614 KIF3B KLF7 KLHDC8B KLHL3 KNL1 LHX8 LIMS1 LOXL1 MAML3 MAN1A2 MARS2 MOB4 MOCS1 MON1A MRPL36 MRPS16 MSS51 MST1R MYOM2 MYOT MYOZ1 NDUFB8 NICN1 NOL4L NTMT1 NTN3 NUDT13 ORAI3 P4HA1 PAFAH1B1 PARP1 PDK2 PDPK1 PHF21B PKD2L2 PLAGL2 PLCL1 PML POFUT1 PPP3CB PRKG2 PRSS8 PTPRD PTPRG RAD51 RBBP6 RBM5 RBM6 RFTN2 RHOA RMDN3 RNF123 RPUSD2 SALL3 SAMD12 SAMD9 SEC24C SEMA3F SETD1A SF3B1 SLC10A2 SLC16A10 SLC38A3 SLC44A5 SLC6A15 SLITRK1 SLITRK6 SST STOML1 STX1B STX4 SYNPO2L TBC1D21 TBC1D24 TCF4 TCTA TEDC2 TM4SF5 TM9SF4 TMEM248 TNKS TOX TPST1 TRAIP TRDMT1 TSC22D2 UBA7 USP34 USP4 USP54 VKORC1 VKORC1L1 XPO1 YWHAE ZDHHC21 ZFP64 ZNF253 ZNF506 ZNF507 ZNF646 ZNF652 ZNF668 ZNF682 ZNF93
Column: supplementary_table_s2-s15_dyw219.xlsx-Supplementary_Table_12_prior-Unnamed_3
Caption: number of subjects included in each consortium’s GWAS are given in Supplementary materials and **Supplementary Table 1**  Click here for additional data file

Genes (184): ADD1 AMDHD2 AMT ANKRD44 ANXA7 AP1M1 APEH ASB6 ASXL1 ASXL3 ATP6V0C ATP8A2 AUH AUTS2 BCKDK BCL2L13 BCL7C BICD1 BID BOLL BSN BTBD2 C15orf62 C3orf62 C9orf50 CA10 CACUL1 CAMKV CCDC32 CCNF CCR6 CDH7 CDKN2AIP CEBPE CEMP1 CFAP70 CFTR CIB3 COG6 COQ10B CRCP CRK CSNK1G2 CTF1 CTTNBP2 DAG1 DDX10 DNAJC17 DTNA ECD EYS FAM13B FAM149B1 FAM32A FBXL19 FER FGD4 GABRB2 GCC2 GCHFR GNAT1 GPR31 GRIK3 GRM7 GUSB HAPSTR1 HNRNPA0 HSD3B7 HSH2D HSPD1 HSPE1 IHO1 ING2 INKA1 IQSEC3 KAT8 KCNH2 KCNT2 KCTD7 KIAA1614 KIF3B KLF7 KLHDC8B KLHL3 KNL1 LHX8 LIMS1 LOXL1 MAML3 MAN1A2 MARS2 MOB4 MOCS1 MON1A MRPL36 MRPS16 MSS51 MST1R MYOM2 MYOT MYOZ1 NDUFB8 NICN1 NOL4L NTMT1 NTN3 NUDT13 ORAI3 P4HA1 PAFAH1B1 PARP1 PDK2 PDPK1 PHF21B PKD2L2 PLAGL2 PLCL1 PML POFUT1 PPP3CB PRKG2 PRSS8 PTPRD PTPRG RAD51 RBBP6 RBM5 RBM6 RFTN2 RHOA RMDN3 RNF123 RPUSD2 SALL3 SAMD12 SAMD9 SEC24C SEMA3F SETD1A SF3B1 SLC10A2 SLC16A10 SLC38A3 SLC44A5 SLC6A15 SLITRK1 SLITRK6 SST STOML1 STX1B STX4 SYNPO2L TBC1D21 TBC1D24 TCF4 TCTA TEDC2 TM4SF5 TM9SF4 TMEM248 TNKS TOX TPST1 TRAIP TRDMT1 TSC22D2 UBA7 USP34 USP4 USP54 VKORC1 VKORC1L1 XPO1 YWHAE ZDHHC21 ZFP64 ZNF253 ZNF506 ZNF507 ZNF646 ZNF652 ZNF668 ZNF682 ZNF93
Column: supplementary_table_s2-s15_dyw219.xlsx-Supplementary_Table_12_prior-Unnamed_4
Caption: number of subjects included in each consortium’s GWAS are given in Supplementary materials and **Supplementary Table 1**  Click here for additional data file

Paper: PMC5837683
